Paper: PMC1929112
Gene lists read by software from the paper's tables and supplementary files (Rummagene). Names were converted to human gene symbols, whatever the organism studied; row order is not kept.

Column: 1471-2407-7-115.nxml--Gene
Genes (6): CYP2E1, GSTT1, GSTM1, CYP1B1, CYP1A2, SULT1A1
